Paper: PMC9856276
Source: Rummagene, which extracts columns of genes from supplementary tables. Genes are given as human symbols even where the study used another organism, and not in the table's order.

Column: fcac343_supplementary_data.docx-2-Entrez_Gene_Symbol
Caption: the analysis, an equivalent approach was developed to generate a severity score per patient (**Supplementary Methods**)  Click here for additional data file
Genes (131): ABL1 ACAN ACVR1B ACVRL1 ACY1 AGRP AHSG ALB ALPL ANGPTL3 APOA1 APOE AREG ASAH2 AZU1 C1S C2 C5 CA10 CA6 CA9 CAST CCL1 CCL14 CCL20 CCL23 CCL25 CCL3L1 CCL4L1 CD209 CD22 CD48 CDC42BPB CHL1 CLEC4M CRISP3 CRLF2 CSK CST7 CTSA CXCL12 DCN DIABLO DKK3 DUSP3 ECE1 EFNB3 ENTPD1 EPOR ERBB3 F7 FCGR1A FCGR2B FCGR3B FETUB FGF10 FLT3 FLT3LG GDF5 GFAP GHR GPT GZMA H1-2 HAMP HAPLN1 HGFAC HIPK3 HJV HMGB1 HSPD1 IGFBP7 IL10 IL13RA1 IL16 IL17B IL18R1 IL19 IL2RA KIT KLK11 KLK4 KLK5 KLK6 KPNA2 LCK LGALS2 LGALS3 LRPAP1 MAP2K1 MAPK1 MATN3 MB METAP1 MMEL1 MMP3 MRC1 MST1R NCR2 NID1 NR3C1 NTN4 OSM PAK3 PCNA PGF PLA2G2A PLAT PRKCI PRL PROC PROK1 PTPN1 PTPN2 RARRES2 RETN SELE SERPINA5 SERPINC1 SFRP1 TBK1 TBP TGFB1 THBS4 TNFRSF1B ULBP1 VCAM1 VEGFA VWF WFIKKN1 XRCC6
